Paper: PMC6532775
Gene lists read by software from the paper's tables and supplementary files (Rummagene). Names were converted to human gene symbols, whatever the organism studied; row order is not kept.

Column: nihms-1512712.nxml--Unnamed_0; nihms-1512712.pdf-2-Unnamed_0
Caption: were significantly associated with phenotypic response to corticosteroids following Bonferroni correction for multiple comparisons (**Table 3**)  Gene-Based Association Testing for absolute change in Respiratory Severity Score (RSS) at Day 7.P-values were combined across all genotyped SNPs within 50 kb of candidate genes using VEGAS2. No individual gene surpassed Bonferroni adjustment for 18 comparisons (9 genes × 2 populations, 0.05/18=0.0028), and no individual SNP within a gene surpassed Bonferroni adjustment for the total number of SNPs within each gene (N SNPs)GenePerinatal Steroids and Respiratory OutcomesCRHCRHR1SERPINA6Steroid Treatment of Asthma – Candidate GenesALLCCYP3A4GLCCI1SERPINE1STIP1T
Genes (9): TBXT, CRH, SERPINA6, CYP3A4, ALLC, GLCCI1, SERPINE1, CRHR1, STIP1
